Paper: PMC9991901
Source: Rummagene, which extracts columns of genes from supplementary tables. Genes are given as human symbols even where the study used another organism, and not in the table's order.

Column: 41375_2022_1796_MOESM2_ESM.xlsx-ST9-Unnamed_1
Caption: Dataset 1
Genes (232): FTO, GZMM, PIR, MRPS27, MTHFD1L, NUDT21, DAP3, CFDP1, GNE, MRPL55, DHX58, MRPS11, NUDT8, CHLSN, FBXW9, CLTB, UPF2, NDUFB10, DNAJC19, R3HCC1L, GZMA, ILF2, MRPS22, GZMH, CAMSAP1, ATAD2, IKZF3, DTWD1, PHPT1, MRPS9, NUDT9, GADD45GIP1, OXR1, ZKSCAN4, NDUFB5, NDUFA8, MIS12, ZEB2, CD247, IGLL1, UBE2Q2, ELAC2, NDUFB7, MTIF3, MRPL1, WWP2, PGAM5, ITGB3BP, MRPS33, RBKS, SLK, ATG13, USP3, NDUFA10, MRPS26, ZNF106, MRPL44, GCSH, MRPL13, CSDE1, MRPL16, INSR, ADD1, PTCD3, SNRPB2, HDAC8, LCN2, WDR45, RTCA, POGLUT3, MRPS31, PUS10, BCAS2, TXNL1, MRPL51, MRPL43, PHF8, RAF1, MRPL20, SLC1A4, SLC30A1, MRPL4, MRPL11, UBE2S, PPHLN1, MRPS18B, MPHOSPH10, MRPL22, MRPL47, MRPS5, PRF1, RABL6, CCDC9, MINK1, MRPL57, COQ3, RTN4IP1, MRPL50, SNRPG, MRPS24, MAP4K4, MRPS14, SRSF9, PPP1R8, MRPS12, RBM3, FMC1, CHAF1A, CNOT12, DXO, NDUFA6, ELAVL1, AIFM1, IDI1, DEK, KHSRP, ATP5PO, MRPS6, CLIC3, PDCD7, MON1B, MRPL33, RBM4, TUT7, MRPS34, POLR2B, NDUFC2, GFM1, MRPL40, SUV39H1, AP3D1, NUCLEOLIN, HNRNPA3, TOP2A, MRRF, MRPS7, EIF4A3, NDUFB9, BRD9, NDUFA12, SAP18, RBM23, QSOX1, EARS2, UEVLD, SH2D1A, UPF3B, MRPL27, NDUFS4, ZFP91, MRPS10, SLIRP, UBE2Q1, MRPS35, DUSP11, HSPA6, MRPS15, SSH1, ASXL2, CRADD, PRR14, VPS4A, CRELD2, MRPL58, MRPL46, ABCB8, DCUN1D5, ABITRAM, ZNF701, HNRNPK, PMPCB, TFAM, NDUFB6, CYC1, AZGP1, UQCRQ, ACAD9, MMP9, ABCF1, NLN, GUF1, DMAC2, DNMT3B, SKAP1, CDK16, MRPL41, RRP15, CNPY3, MRPS30, WRAP73, FASTKD4, CLPTM1L, EDRF1, EHD3, FOXRED1, GZMB, BMP2K, GPX7, MRPL17, MRPL19, RTRAF, TSFM, SNRNP48, KHDRBS1, PPP1R12A, LRPPRC, INO80B, MRPL53, MRPS25, YARS2, FKBP3, MRPL39, MRPS16, VPS41, MAP3K5, UNC45A, LARS2, PRPF19, MRPL24, COMMD6, PMPCA, MRPS23, GBP5, MRPL48, ATP5PB, WARS2, PSTPIP2, SAR1B, PDHB, ZC3H14, TSLIG3C, PUS1

Column: 41375_2022_1796_MOESM2_ESM.xlsx-ST9-Unnamed_2
Caption: Dataset 1
Genes (234): WRAP73, TUT7, MRPL17, USP3, MRPL43, PGAM5, MRPL53, PPP1R8, GZMM, CLIC3, MRPL47, MRPL44, PTCD3, CAMSAP1, PDCD7, MRPS9, UBE2Q2, DEK, MRPL40, PDHB, DNMT3B, MRPS24, FTO, UPF2, NDUFB6, PPHLN1, COQ3, TFAM, CYC1, DTWD1, AIFM1, AZGP1, MRPL24, CCDC9, MRPS34, ABITRAM, GFM1, MRPL46, PMPCA, RABL6, SNRPB2, RTRAF, MRPL55, MRPS26, MRPL39, CRELD2, RAF1, MRPL48, MIS12, CFDP1, ZFP91, GZMA, MRPS7, FOXRED1, TOP2A, FKBP3, CNOT12, MRPL27, QSOX1, EIF4A3, NUCLEOLIN, MRPL50, PRR14, PHF8, HNRNPK, ADD1, ATP5PO, EHD3, GZMH, MRPL57, VPS4A, GZMB, IKZF3, MRPS25, ATAD2, ELAVL1, OXR1, MRPS33, RBKS, PUS10, HNRNPA3, MRPS15, MMP9, CLTB, PUS1, ZNF701, SLIRP, PSTPIP2, ZC3H14, BMP2K, IDI1, GBP5, MRPL20, MRPS31, NDUFA10, GUF1, MRPS35, LARS2, SLC30A1, RBM23, MPHOSPH10, WWP2, MRPL11, SH2D1A, TSLIG3C, CHLSN, ABCB8, UPF3B, MRPL33, FBXW9, GNE, MRPS10, UBE2S, HDAC8, PRPF19, DMAC2, SLC1A4, NUDT9, ATP5PB, LCN2, CLPTM1L, GPX7, PMPCB, NDUFB10, CD247, MRPL51, MRPS21, KHDRBS1, MAP4K4, PIR, HSPA6, MRPS14, MRPS16, SUV39H1, NDUFC2, UQCRQ, PRF1, MRPL1, VPS41, MRPL41, RTN4IP1, SRSF9, MRPS5, CDK16, MRPL19, DHX58, MRPL58, PPP1R12A, NDUFB7, BRD9, SNRNP48, KHSRP, R3HCC1L, MINK1, MRPS11, MRPL13, ZEB2, RBM4, FASTKD4, IGLL1, MRPL4, AP3D1, MRPS18B, SAR1B, SLK, SAP18, MRRF, MRPS30, INO80B, GCSH, MRPS12, GADD45GIP1, NDUFS4, DXO, ITGB3BP, MRPS23, CNPY3, MRPS22, COMMD6, NDUFA12, MRPL22, ACAD9, NUDT8, RTCA, ILF2, NDUFA8, MAP3K5, TXNL1, MRPS6, DUSP11, SNRPG, WARS2, ELAC2, SSH1, EDRF1, YARS2, ZNF713, MTIF3, NDUFB9, CHAF1A, ZNF106, ATG13, ASXL2, CRADD, RBM3, SKAP1, TSFM, MRPS27, NUDT21, ZKSCAN4, POGLUT3, PHPT1, MTHFD1L, DCUN1D5, EARS2, MRPL16, LRPPRC, WDR45, UBE2Q1, CSDE1, UNC45A, RRP15, NDUFB5, MRPL45, ABCF1, DAP3, PEX19, UEVLD, NLN, MON1B, POLR2B, NDUFA6, BCAS2, INSR

Column: 41375_2022_1796_MOESM2_ESM.xlsx-ST9-Unnamed_9
Caption: Dataset 1
Genes (586): CSTF3, DENND1A, ARAF, GTPBP4, CAMKK2, EVI2B, VAMP3, CEP120, MARF1, MED13, RSF1, TSEN54, HDAC4, NIFK, SPNS1, MTIF3, DTWD1, RUSC1, ALDH18A1, HNRNPA3, RPS19BP1, HADH, HNRNPDL, CCZ1B, VPS39, EFR3A, MRPS11, PUS7, TUFM, MRPS5, LRRK2, SRSF9, BCLAF1, CYLD, ING3, MAST3, ATP5PD, PRR14, AP3S1, ETFBKMT, MAIP1, NDUFB3, GSTZ1, MAD1L1, POLR3H, NLRC4, PGD, AASDHPPT, RETN, VPS35, SMIM20, CLC, LY75, FES, SQSTM1, NME1, RBM45, MBD3, POLR3A, ITPRID2, NDUFB1, NUCLEOLIN, MRPL37, MRPS27, R3HCC1L, TRMT1, SF3A3, SLC16A1, TJAP1, NDUFS5, GCSH, ASPSCR1, CYBRD1, SMARCD1, CDK12, ADGRE5, NDUFA5, RIN3, RRP9, WDFY1, HPS5, FMNL1, MRPL18, MRTO4, PITPNM1, SNRPG, HMG20A, RPF1, MRPL24, COX5A, BPNT2, TRIOBP, ZBTB7A, BYSL, COX6C, PTGES2, TCIRG1, CCDC88B, TRAPPC10, MRPL28, MRPL19, TIMM50, PSPC1, ATP5PO, NLE1, SARS2, ACTR2, MOB3A, P3H1, SPOUT1, ATG2A, PLP2, KHSRP, ATP6V1H, PMPCB, DDX56, SLC25A30, RSL24D1, UBXN2B, THOC5, LYRM7, MRPL22, RIPK1, PDPK1, NADK, FMC1-LUC7L2, MYO1F, CMSS1, IMP3, NOA1, ACAD10, MFSD8, ZDHHC20, EBNA1BP2, NOC3L, SMARCE1, EFHD2, MRPS22, POLR3B, OCIAD2, GNAI2, DDX18, PNPT1, DNAJC5, TBC1D10C, CDA, RGS14, CD63, TOMM70, MRPL46, MRPS16, MRPS35, TANGO2, TIMCC, NDUFAF6, NME4, C5AR1, HNRNPD, COQ9, DNM2, RBM34, SPRYD3, POLDIP2, TOLLIP, BROX, MRPS7, ZNF687, RRP1, RPF2, MRPS28, IDI1, RNH1, ADAT2, NOL8, AGTPBP1, ZNF280C, ACAP2, TBL3, DHX33, ATP11A, GSN, HIBCH, UTP25, CEP97, KRR1, HDGFL2, MARK2, TTC19, CBR4, STXBP2, VPS37A, DYSF, RRP7A, MINDY1, ZDHHC2, GTPBP8, RHBDF2, RC3H1, XTBD1, AUH, RPL19, GORASP2, PMPCA, EARS2, SNRPD2, LMBRD2, MRPL17, REXO4, TSFM, E4F1, DDX55, MRPL42, MRPS6, SCAMP2, TYROBP, FRMD8, WDR47, GABPB2, ATP5ME, MRPL57, CALU, CEBPB, TRMT5, GAK, KDM5B, NPTN, MRRF, TMEM126B, CR1, ARPC2, MIPEP, ATP11B, BCKDHA, RCCD1, MYL6B, CEP43, LIPA, HK3, ATG101, TRAPPC8, SCO1, AP5Z1, RABGEF1, IRAK3, C8orf33, FASTKD4, ALPK1, MALT1, GNAI3, RIDA, PARP1, ZNF512, NIPSNAP3B, THEMIS2, PIP4P1, HERC3, CCDC90B, CLPX, LNPEP, RPL7L1, VTI1A, DNAJA3, SURF6, PDCD11, SOS2, BACH1, NAGK, ISCA2, PPP6C, NRBF2, MORF4L2, MYL6, MTG1, MCMBP, MTMR9, TMBIM1, SYNJ1, GNAQ, STXBP3, WDR20, SPG21, TRAPPC12, STRADA, FCAR, SYVN1, RHEB, MRPS10, UTP6, NOL7, NSA2, NOL6, MRPS15, MRPS33, PTCD3, YARS2, RRS1, PAK1, NFXL1, KMT2C, WDR12, MRPS2, SLC16A3, LONP1, TANK, FIG4, DAP3, GDAP2, MRPL2, GYS1, DIP2A, UEVLD, KCMF1, PDRG1, TOR1AIP1, ATXN1L, PNN, PRKAG1, ELAVL1, SLIRP, ZNHIT1, VSTM1, MRPL4, SNRPF, DEGS1, MAT2B, RBCK1, ANKIB1, MRPL39, PDXK, XRN2, MRPS12, ATG5, GNB1, NOP16, GFM2, NSUN4, AURKAIP1, NOP2, MRPS21, HECTD3, MAP2K1, GRK6, PPP4R1, ATG3, MRPL48, ANKRD13A, TBK1, MRPL11, MRPS9, ACTB, FGD3, ADNP, MRPL49, UTP14A, MON1B, MOSPD2, ATP5MG, RNASEH1, TIMM44, RBFA, MRPS34, RNF31, C3AR1, CRLF3, TIMM21, HPS3, ANKRD44, VPS4A, MRPL51, TCP11L1, SUPV3L1, NOL11, PASK, RSL1D1, LUC7L3, HAUS6, TYK2, GNB2, ARL8B, CYBA, CARD6, RPUSD3, RPS26, MRPS25, EML2, DNMT3A, CHD1L, SDHA, TMEM102, NUDT21, MMUT, KLC1, RELA, METTL8, HS1BP3, RASGRP2, MAP2K3, G6PD, TRMT10C, NDE1, MTERF4, PHKG2, AIFM1, PPP1R3D, RCL1, RMC1, GEN1, NCBP2, DNMBP, TRIM21, CLCN7, B3GNT2, UPP1, MTMR6, NIP7, POP1, WDR45B, NDUFC2, PLEKHO2, DDX51, BOP1, TSPAN14, RP2, GADD45GIP1, MDN1, EHD1, MRPL16, TWNK, NIPSNAP1, DCAF13, SNX11, ANKRD54, MRPL53, IST1, HSPE1, NONO, MRGBP, MNDA, LAS1L, DNAJC19, PHACTR2, MRPS26, AGFG1, MRPS18B, N4BP1, CDC50A, EXOSC4, GRWD1, CAPN7, PUM3, TIMM23, UTP11, LEMD3, CCDC51, TRIP4, EDC4, UTP15, MRPS24, TRMU, NCF4, LARS2, GCLC, CHUK, FPGT, NUMB, MRPL13, MTMR3, NOP10, BCAP29, AGK, LRRC45, MRPS14, WDR3, TOM1, ATG13, CSGALNACT2, SPC24, ATP1A1, NDUFB4, GATB, INO80D, PWP2, TRUB2, ITPRIP, DDX31, TFB1M, CEP192, EHBP1L1, PTAR1, FOXJ2, PIK3R4, RAB5B, CEACAM6, ARHGAP1, DDX54, TRAPPC9, ZNF768, RIC8A, MRPL41, TBC1D24, AXIN1, CHD9, PSEN1, PNKD, PTPN18, CASP9, AKAP10, THOC7, TRIM41, IMP4, ARHGEF1, UQCC2, RPL29, MRPL30, RAP2B, DDX52, PANK2, CAPN1, WARS2, DDX59, CD300A, GET4, PPP6R1, RUVBL1, PDP2, TFAM, JAK2, MRPS18A, RPUSD2, AP2A1, MRPS31, DXO, COL5A1, THRAP3, DDX50, MAP3K3, VAC14, MRPL40, WDR37, SLC25A13, NAT10, NKRF, MRPS23, CAMSAP1, HSPD1, NUDT18, ARL8A, TCOF1, UTP4, PADI4, TRADD, WDR36, TDRD7, DYNLL1, HEMK1, GNB4, CYRIA, WDR75, STAT6, MTIF2, CBL, DCTN4, RPS25, ATP5PB, NOC4L, NR1H2, DHRS7, GRIPAP1, MRPL15, ERH, NDUFAF7, USP36, MRPL47, ZC3HC1, HSPA9, WDR13, CDK5RAP1, MRPL33, TBC1D14, THOC1, FERMT3, HS2ST1, UTP18, NOL9, MRPL1, PRDX4

Column: 41375_2022_1796_MOESM2_ESM.xlsx-ST9-Unnamed_10
Caption: Dataset 1
Genes (580): HPS5, ITPRID2, PNPT1, CEP43, CHUK, CDC50A, MRPL49, PASK, UTP25, FASTKD4, GRWD1, HNRNPA3, RPUSD2, PPP4R1, MRPL22, MNDA, RIDA, UBXN2B, MAT2B, EXOSC4, VPS39, RCCD1, GDAP2, RETN, CDK12, RPS26, WDFY1, PPP6R1, PADI4, FOXJ2, MRPL48, TANGO2, LNPEP, FRMD8, MRPS18A, AXIN1, PNN, HDAC4, AP3S1, MRPS10, IST1, RAP2B, GATB, PTGES2, MRPS27, MTMR3, MRPS31, SYNJ1, CASP9, MRPL28, RBFA, TCIRG1, PPP6C, DCAF13, STAT6, HNRNPDL, NCF4, DNMT3A, LONP1, NDE1, TRIOBP, INO80D, RPL19, HS2ST1, HMG20A, MTIF3, PRR14, ARAF, MINDY1, DDX18, SOD2, CYBRD1, TYROBP, TWNK, COL5A1, POLDIP2, BPNT2, E4F1, MAD1L1, ARPC2, TRMT1, PIP4P1, MTG1, WDR46, DYSF, FCAR, MFSD8, C5AR1, ARL8B, SUPV3L1, HNRNPD, RPUSD3, MRPL53, CYRIA, TRAPPC10, MRPL39, MARK2, TOLLIP, DYNLL1, UQCC2, ARL8A, GRK6, ATG5, ADNP, PDCD11, THOC7, NOP2, DDX52, HSPE1, AGTPBP1, RIN3, YARS2, GYS1, MED13, CD63, CR1, NR1H2, MRPL11, GTPBP4, ARHGAP1, TBK1, RASGRP2, P3H1, GAK, WDR75, STRADA, BCLAF1, NONO, WDR47, MRGBP, MRPS11, GCLC, MRPL30, DCTN4, MRPL42, CEBPB, NOA1, FMNL1, ATG101, FMC1-LUC7L2, MRPS2, PHKG2, MBD3, COQ9, TMEM126B, USP36, UTP14A, MRPL51, GABPB2, DAP3, FERMT3, TRIM21, ADGRE5, MRPS6, HAUS6, ASPSCR1, VPS37A, PMPCA, MON1B, CRLF3, SNRPD2, MYL6B, ATXN1L, TRMU, SMARCE1, NUMB, STXBP3, MAIP1, LUC7L3, TANK, RABGEF1, NDUFC2, RRP7A, METTL8, CD300A, NME1, TMBIM1, RUSC1, ALPK1, ING3, MTIF2, CLC, MDN1, HSPD1, CHD1L, ATP11B, ZNF713, UTP4, RCL1, TRIP4, MRPL40, KLC1, MCMBP, ELAVL1, PDP2, EFHD2, CEP97, RIC8A, MRPS23, TOMM70, MRPL13, N4BP1, PLEKHO2, MMUT, NUDT21, AP5Z1, MAST3, ATP1A1, MAP2K1, RPF2, ANKRD54, RPS25, KHSRP, ATP6V1H, DDX31, FIG4, THEMIS2, MALT1, HADH, KDM5B, KMT2C, BCAP29, RHBDF2, NDUFB1, WDR20, FPGT, VAC14, SYVN1, REXO4, PMPCB, TOR1AIP1, RC3H1, SDHA, MRPS25, G6PD, GFM2, DNM2, MRPS12, NME4, PTAR1, B3GNT2, GTPBP8, MRPS16, SMIM20, CDK5RAP1, CLCN7, MRPL16, LEMD3, MRPS5, SPG21, WDR3, RBM45, RUVBL1, ARHGEF1, PTPN18, NDUFAF6, LRRC45, ZNF280C, ATG3, ACAD10, PUS7, SLC25A13, NDUFB4, HS1BP3, CCDC51, CHD9, TSPAN14, NFXL1, COX5A, BCKDHA, MOB3A, MRPS26, DENND1A, UTP6, MTMR6, ISCA2, ANKIB1, VPS35, DDX59, ACAP2, IDI1, TBL3, TRIM41, LAS1L, DHRS7, UTP11, MRPL33, AIFM1, RRS1, OCIAD2, ACTR2, CEP120, GNB1, CSTF3, NOC4L, DDX55, SOS2, MAP3K3, C3AR1, GADD45GIP1, AURKAIP1, RPS19BP1, ATP5PD, SCNM1, DDX51, TRAPPC12, BOP1, PTCD3, LRRK2, EML2, HK3, PAK1, ZBTB7A, AGK, GSN, WARS2, POLR3H, RBCK1, MORF4L2, MRPL1, PSEN1, EVI2B, JAK2, TYK2, SCAMP2, NOL7, SF3A3, EHD1, PITPNM1, WDR37, BYSL, NDUFA5, GRIPAP1, CAMKK2, TRMT10C, BACH1, ATP5PO, CBL, CAMSAP1, NKRF, HPS3, ERH, MAP2K3, SNX11, TTC19, CARD6, RRP1, HIBCH, MYL6, MRPS34, AUH, DTWD1, NOP10, VTI1A, ZNF512, STXBP2, GORASP2, MRPL47, SMARCD1, GSTZ1, MRPL24, COX6C, ZC3HC1, CAPN7, POLR3A, EHBP1L1, TIMM44, CALU, MOSPD2, MRPL45, UEVLD, PGD, MRPL17, MRPS18B, RHEB, DXO, SPC24, PIK3R4, XTBD1, TRADD, DDX56, RNH1, CYLD, DDX50, TJAP1, ALDH18A1, ATG2A, MRPS14, TSFM, ATP5ME, FGD3, ATP5MG, NLE1, PANK2, LIPA, PARP1, WDR36, TOM1, R3HCC1L, GEN1, CEACAM6, PPP1R3D, CAPN1, UPP1, RSL1D1, NLRC4, SLC16A1, RPL7L1, AP2A1, HEMK1, C8orf33, NDUFS5, TBC1D24, IMP4, PDXK, DDX54, RMC1, MTERF4, MRPS33, TMEM102, KRR1, POP1, IRAK3, TIMCC, NDUFB3, CMSS1, THOC1, THOC5, EFR3A, EDC4, AGFG1, CYBA, MRPS28, MRPL46, SRSF9, SCO1, RP2, CCDC88B, CCDC90B, HDGFL2, ANKRD44, PRDX4, ACTB, PNKD, MARF1, PDPK1, PDRG1, PRKAG1, NOL8, SPOUT1, SLC25A30, MRPL2, CLPX, TIMM23, VAMP3, AASDHPPT, TDRD7, NSA2, WDR12, DIP2A, RAB5B, POLR3B, MRPL37, ITPRIP, TFB1M, DEGS1, SNRPG, MRPS22, ADAT2, CEP192, MTMR9, RSL24D1, TUFM, NOC3L, TCOF1, MRRF, MRPS35, PLP2, AKAP10, BROX, SLIRP, LARS2, LY75, TBC1D10C, TSEN54, ZNF768, MRPL57, HSPA9, TRAPPC8, MRTO4, SURF6, WDR45B, NSUN4, NOL9, HERC3, SCO2, RGS14, RELA, MRPL15, ANKRD13A, SLC16A3, PSPC1, CDA, ATP5PB, RBM34, CCZ1B, DHX33, SPNS1, NOP16, RPL29, UTP15, VSTM1, PUM3, TCP11L1, LMBRD2, MRPL19, GCSH, TRUB2, NOL6, WDR13, MRPS7, MIPEP, ZNF687, SQSTM1, CBR4, NCBP2, TFAM, PHACTR2, NUCLEOLIN, MRPS9, KCMF1, ATP11A, SNRPF, NRBF2, NOL11, MYO1F, NUDT18, GK, DOLK, TIMM21, ATG13, UTP18, MRPS24, MRPL4, RRP9, GNB2, HECTD3, NIFK, TRAPPC9, IMP3, NPTN, TBC1D14, ZDHHC20, DNMBP, NDUFAF7, RPF1, GET4, SPRYD3, THRAP3, RNF31, RIPK1, MRPS15, MRPL41, LYRM7, MRPL18, TIMM50, ETFBKMT, GNB4, NIP7, TRMT5, FES, RSF1, PWP2, XRN2, VPS4A, MRPS21, ZNHIT1, SARS2, EARS2, ZDHHC2

Column: 41375_2022_1796_MOESM2_ESM.xlsx-ST11-Supplemental_Table_11_Spearman_correlation_analysis_between_protein_and_mRNA_levels
Caption: Dataset 1
Genes (10): GZMB, CR1, KHSRP, GZMA, GZMH, GZMM, SRSF9, NUDT21, SNRPG, HNRNPA3

Column: 41375_2022_1796_MOESM2_ESM.xlsx-ST12-Unnamed_2; 41375_2022_1796_MOESM2_ESM.xlsx-ST14-Unnamed_12
Caption: Dataset 1
Genes (186): ABCD1, CAAP1, QKI, MFSD2A, TFCP2, PCBP2, MSI2, HNRNPU, HDGF, KMT5A, H3-3B, KIAA0930, CPNE6, TBCA, PML, SPIN1, RPL5, PRKCSH, NSD1, NDUFS4, PRKACA, FEM1B, HNRNPA2B1, BAG6, ANKH, RPRD1B, KMT2C, ZNF83, SRR, HSPB1, DDR2, FMNL1, LRRC8C, C17orf107, PICALM, LCOR, PPP1R21, PAFAH1B2, HS2ST1, CORO1A, RFX3, GABARAPL1, IDH3A, LSP1, LDHA, PA2G4, SFRP4, ZFYVE9, HMGA1, ZMYND8, EIF2B5, KIF15, FXR2, FKBP1A, MGST2, NUDC, SH3PXD2B, NUDT4, OSBPL1A, PDGFD, SHANK3, CPAP, CCDC125, PPM1H, FKBP4, HELZ2, SLC4A10, ECH1, GAS7, RPS2, MAP3K13, AEBP2, ENO1, ADO, IQGAP2, XRCC5, LINGO3, AP3B1, UBE2M, N4BP1, RPS6KA6, UHMK1, PPP1R14B, H1-10, GTF3C5, SNX5, MPHOSPH8, SHQ1, RAD51B, H1-0, SGSM2, EIF4A3, ZNF609, TP53BP1, GHR, RPA1, KCNQ5, TTC27, USP10, NUP62CL, ZNF704, SMYD3, PLAGL1, STK17A, RHEB, NDUFB11, PRKDC, KAT8, TIAL1, PDE4D, CASK, CDV3, IPO5, XRCC6, FOSB, NAP1L4, USP7, POC1B, MCTP1, HSPA1A, PSMF1, DSE, VIM, WWC3, PLCB3, MBD2, WBP2NL, HERC1, RINT1, SQSTM1, MICAL1, GORASP2, NPLOC4, HNRNPA0, PYHIN1, ACAA1, PCDH11Y, AGO4, CBR4, CYRIA, EDARADD, USP22, YWHAE, STX18, PIK3CB, PRPF40B, ANKRD46, PPP1R9B, MICOS10, SMYD4, HSPA8, TRMT6, TCF12, RBM26, ACAD11, KLHL8, FAM120A, SEC24A, GAPDH, PRDX3, ANKUB1, KLF17, PM20D2, C5orf34, RFX7, DDX39A, WIZ, ZMIZ1, URI1, HEXA, HNRNPA1L2, FERMT3, APEH, INPP5D, EP400, DEXI, GOLGA8A, PCM1, ANK3, LTV1, FZR1, ABI1, SZRD1, EEF1A1, ZNF326, DIP2B

Column: 41375_2022_1796_MOESM2_ESM.xlsx-ST13-Unnamed_2; 41375_2022_1796_MOESM2_ESM.xlsx-ST15-Unnamed_12
Caption: Dataset 1
Genes (102): HSD17B12, AKAP19, EMG1, PAFAH1B2, TM9SF3, LTV1, ERCC1, CASK, RHEB, PRKDC, LMNB2, GTF3C5, FOXO1, SRR, NAP1L4, UBE2M, HNRNPM, HERC1, PA2G4, MPHOSPH8, INPP5D, CBFB, SMYD4, EBF4, H1-10, HNRNPA2B1, WWOX, MICAL1, FAM120A, HBG2, SPIN1, KIAA0930, IGF2BP2, PLPBP, THOP1, SHANK3, N4BP1, NPLOC4, SPSB2, MYCT1, NDUFB11, ANXA6, PCBP2, ECH1, PML, PM20D2, EPS15L1, PPP1R14B, ANKRD46, PIK3AP1, ADAMTSL4, LSP1, HNRNPUL2, H1-0, P4HB, DGKH, RPL5, POC1B, ALDOA, TIAL1, TFCP2, FBXO11, FKBP1A, BAG6, ZNF609, RAD51B, PSMF1, MRPL46, DIP2B, TLN1, RNF111, HMGA1, FXR2, ZMIZ1, USP10, DSE, MLLT3, EDC4, KMT5A, ADO, GPX7, TMX2, MBNL1, AEBP2, USP7, LRMDA, KAT8, MICOS10, HNRNPA0, TRMT6, ANKH, LCOR, ATE1, VIM, C5orf34, LINGO3, APEH, EDARADD, PIDD1, ABI1, PAN3, KRT1
